Paper: PMC11831233 (part 10 of 20)
Gene lists read by software from the paper's tables and supplementary files (Rummagene). Names were converted to human gene symbols, whatever the organism studied; row order is not kept.

Column: NIHMS2052781-supplement-5.xlsx-22Rv1_10kb_1720_QI_genes-22Rv1_10kb_QI_genes
Genes (1709): ZRSR2, GSTK1, LCORL, UQCC5, CDC16, RAB32, ARL2, TUBB2B, KIAA0232, CEBPZOS, SEC11A, TUSC3, STAU2, SYMPK, GLE1, DTNBP1, DVL2, NDUFC2, NOM1, NOA1, USP9X, FH, RMI1, ELK4, CKMT1B, ACADVL, RIMS3, BRI3BP, USP18, ALDH3A2, BCAT1, DCAF12, TASP1, B4GALT4, IFT81, MSH3, TTF2, ZNF408, ALDOA, EIF5B, TYRO3, ENO1, RPL39, RAD1, EIF4G3, TACO1, SF1, SIGMAR1, FBXO21, PALB2, EIF3I, DCTN6, IVNS1ABP, NAA38, USPL1, WSB1, HMGCS1, PDPK1, BICRAL, TMBIM1, ATL3, GTPBP4, IFT74, COQ5, PIEZO1, POP7, PCYT1A, NHP2, ZGRF1, OXNAD1, NUP107, RAB7A, RPS3A, GMNN, RNF14, CAVIN1, ZNF557, IL17RD, ARFGAP3, CUX1, KNL1, PIK3R4, NUP35, CPSF1, FKBP5, ERG28, MB, CAP2, PPA2, NDST1, MED11, PUS1, GDAP2, AKTIP, DHTKD1, SLC35B4, GFM1, FASTKD1, PWWP2A, AKR1C3, IRS2, KICS2, TSG101, SETD3, IRX3, NUBPL, BLVRA, SRD5A3, MND1, SSBP2, NUFIP2, KIF12, TCAF1, PDHB, TRAF4, HAPLN2, SLC39A14, WDR76, CYREN, NFIC, C9orf40, ST8SIA4, B3GNT3, TPT1, DYRK2, FKTN, NACA, USP8, MTARC1, OGFOD3, KATNB1, CLOCK, SPINK1, PBDC1, TSKU, GRB2, KIAA1671, PLGRKT, METTL21A, PYGB, KIF3B, MIEN1, OXR1, TMEM126B, PPP4R3B, SOX5, CCDC112, MRPS33, ZKSCAN3, VCL, LYRM4, ZC3H4, ESD, ZSWIM7, NMU, ADCY3, CDH17, MPLKIP, EIF2B2, VCF1, ARHGAP11A, PRSS16, SERP1, FPGT, SEC23IP, SH2D3A, RFC1, MED31, ZNF780A, UGP2, GGCX, PEX3, C18orf21, RNASEH2B, CSTF2T, RPS6KA5, EEF2, ZRANB3, ADAM9, NANP, HK1, TTC39B, SMIM30, AIMP1, SLC44A4, RPL9, TOLLIP, CMTM4, URB1, KIAA0319L, ZNF282, EIF4ENIF1, SLC9B2, KLHDC10, FHIP1B, CLIP2, TPRA1, ATP5MG, KLK4, DOCK8, TRIM8, NLGN1, KIF5B, STK39, CLN5, SFN, LEMD3, HPF1, ICA1L, ZBED4, FANCC, PIP4P2, LPP, DIMT1, KATNBL1, RPL6, HGF, MAD2L1BP, DCUN1D5, VCP, NOL7, RBBP7, EMSY, GALK2, EIF4EBP1, UBE2D3, PTRH2, SLC38A9, NTAN1, LIN54, NEDD1, GEMIN8, DPP7, IARS1, BANF1, UBR3, ZDHHC5, NSUN4, ALG6, PMVK, CHUK, RTN4IP1, PPP2R1B, CREBL2, ATCAY, PRPF38A, ALDH5A1, TMF1, ZUP1, C1orf21, TICRR, HAUS8, OTULIN, IFT22, ELP4, BBLN, FARP1, SRI, ARMCX3, DYNC2I2, SQSTM1, TKT, TRIM36, SMC1A, TBC1D9B, BOLA3, TPP1, IPPK, RPL36, ZNF829, MCM3, DBP, MRPL54, INTS4, SLC35F2, LDHA, SMIM8, AFF3, BZW1, PITPNB, AFF1, SGPP1, SLC35D2, EXOSC8, PRKCI, RNF2, MACROD1, CDCA7, RAB35, FUBP1, RPF2, SLC25A16, SMC5, RUFY2, TMEM161B, GFPT1, DOCK5, CLDN3, SVBP, ARL13B, DDAH1, SH3RF1, IQSEC2, TRIR, CFDP1, PC, HIGD2A, MFF, SLC11A2, POLQ, REV1, MCM10, TMEM168, HMGXB4, RPE, ANLN, DCAF10, GMPR2, POP5, RIC1, GATAD1, ATP5MC2, ACACA, ZBTB39, IDI1, TIPIN, GPHN, ZNF593, ADAM17, SLC45A3, CHMP3, CEP83, CDKN2C, TMEM8B, CCDC47, RHBDD1, SPINT2, VPS45, CLIP1, CTDSP1, COX6B1, CEP78, KCTD20, CNTNAP3B, TMEM41B, CRLS1, TMPRSS2, RPS6, MRPL36, RBMX2, NT5C, MTHFD1, NSA2, USP25, MTIF3, BBS2, HAT1, NDUFS5, DOP1A, PCYOX1L, TMEM18, PCDHB2, GNG7, QNG1, ZBTB4, STOM, RHOBTB1, AADAT, CARNMT1, MGST2, SMIM20, CALCOCO2, CHCHD2, KBTBD2, TXNDC12, FOXRED2, TMEM178B, ECHDC2, HBS1L, NRN1, ZNHIT1, CYP2R1, PLPP3, MYO1C, PPP1CC, MCU, TNIP1, ENTPD4, GAK, COBLL1, BUB3, CNPPD1, ANKRA2, KLF3, BLTP1, DNAJC21, FAM193A, HSPA5, STIM1, FMNL1, NOLC1, RPP40, USP40, C1orf174, PPP1R21, ANP32B, SMCO4, ABI2, LDHB, CTDSP2, RTN2, ANO6, BAZ2B, MLEC, SSX3, DCPS, MAD2L2, TRIB3, TIMM10B, RERG, RTL8A, SLC25A6, P4HB, DNAAF5, ZSCAN32, PRKRIP1, RPS15A, WASF2, MAP3K9, SNUPN, NKX3-1, RNF34, AKAP1, RANGAP1, CERS6, TMEM223, GNPTAB, ORMDL1, STK17A, ZC3H7A, BOD1, FZD8, SGSM2, SUPT7L, ETFA, PCK2, FERMT1, RRP36, MPHOSPH8, MYNN, FIBP, SLC35A3, HSF2, CCNG1, RPS10, TMEM214, GUCD1, FAABTP, CCNA2, GPR160, NUP205, MTREX, PIGV, BCAP29, PIN1, NOB1, TINF2, HAUS5, CYB5D1, LMBRD1, PRR16, CSNK2A1, DNAJB1, SRGAP1, NR2C1, CCNC, TLCD3B, NCAPG, ZBTB42, PHF6, RRM1, GNB2, NOP16, LMBRD2, A1CF, BAD, SCLT1, FBXL12, CPD, TUBA1B, F12, CXADR, CDC40, PTPN11, EGLN1, GINS3, ATP2B1, ESYT1, SSRP1, ZFAND3, CD2AP, KLF9, BRIP1, NECAP1, VPS41, PTGES2, ADGRG6, RAD51AP1, WDFY3, TRIM37, VPS4B, CHMP4C, DPP3, MEST, ZNF180, DUSP1, SRSF6, VWA1, DLX2, MRPS28, SYPL1, AK3, RTRAF, CRK, NUP85, ZNF14, ZDHHC17, EOLA2, TSPAN3, SLC25A4, LPAR3, DHCR24, RPS26, LRRC57, RPS29, TLCD4, MAL2, HEATR3, HOOK1, CHID1, UTP3, CAST, CALML4, RAD54L, NSMAF, RGL2, SLC25A19, ENPP4, PPP3CB, EMP2, SKIC8, CHST7, KIF11, TSLIG3A, AEBP2, TMEM218, HOXA13, ZNF254, CTBS, PRMT3, AGFG2, RAD50, PPP1R15B, SLBP, GLUL, CDK14, MSH2, DNASE1L1, ACTR1B, MAPK13, CSNK1A1, AQR, SINHCAF, PTPRB, KNSTRN, PREPL, NT5DC1, THOC7, CBX5, RAP2A, UGT8, VPS26C, PITRM1, CLIC4, VTI1B, SEC61A2, MAP7D1, COPS8, RASSF7, ARL1, C1GALT1C1, MICOS13, C1orf122, TK2, GOLPH3L, CDKAL1, ZWINT, STXBP1, BCL2L12, AK2, ZNF207, PDE6D, TMED6, AKAP9, ENTPD6, ERGIC2, EIF2A, WDFY1, TNKS2, NPDC1, IPO5, NADK2, B3GALT4, DEPDC5, PMPCB, SMARCA2, EIF3K, TRIM25, LIAS, UQCC6, STEAP2, PLS3, FBXW4, KLHDC2, RARS1, DDIT4L, REV3L, GINS1, ALG8, MED29, ADH5, FBXO17, DHRS11, VMP1, SPOUT1, SPTLC2, PRR15L, ZFAND1, LACTB, ZNF837, ST6GALNAC4, PDK1, ZNF441, MRPS35, DDX39A, ALOX15, KCNH6, MAPK1IP1L, RPGRIP1L, EPHX2, NOSIP, KIAA2013, MGA, BTF3L4, GALNT11, IPO7, MAP3K3, EIF3E, VPS35, PPP1R37, COPS4, RBM4, MCM7, TRRAP, DIP2A, FZD5, SERAC1, SLC7A11, ATP5PF, SLC25A24, MAPK1, CYB5B, ATP1B1, PHF8, PCBP1, EMC8, JUND, YIPF4, PSMG4, SLITRK6, PFKL, GKAP1, ORC1, MOV10, LDAF1, PTBP3, WWP2, RPRML, TTC9C, HNRNPR, GNAI3, RSAD1, EFTUD2, WWC2, LIMK2, PSME3IP1, CCDC149, FAM8A1, NADSYN1, TMEM50B, TMEM250, CISD2, CDCA2, TFG, RPUSD4, LRRC40, DNMT1, CRYZ, CNDP2, GCC2, ACP1, RAB11B, PRKCD, FAM120B, SNX8, PDCD5, TMEM256, RPS20, ZNF12, GIGYF2, MED23, CRCP, NANS, EEF1A1, NUP155, FBXO46, DYNLRB1, SNRNP48, HEXB, HIBADH, CDK1, ALDH6A1, MAP3K6, USP15, FEN1, C1orf115, TMEM134, TEFM, SOD2, HECTD1, SND1, PSMB1, ZCCHC8, ABHD3, MCL1, ZNF343, METTL8, BLZF1, MINPP1, AIMP2, ERLEC1, PMM1, CTNND1, COX10, CANT1, VRK3, DYNC2I1, LNPK, RPL10, TMEM106B, RTCB, RPL38, TC2N, ZNF706, TMEM192, RPL34, WRNIP1, DLD, GHDC, NPTN, AIG1, ASCC1, ZNF600, MAPK11, LAMTOR5, ELAVL1, OTUB1, LONP2, ILRUN, PRKACB, COA1, MMAA, TMEM208, KANK2, BCOR, ARMC9, PTP4A1, FBXL2, TXNRD1, STARD4, SARAF, KLC1, CDC25B, HM13, LYSMD1, ANKIB1, ZNF681, B3GAT3, ETHE1, STX3, AGO4, PSMC5, FZD1, RAB21, DIPK1B, SNRPD2, HSD17B11, DCTN2, XBP1, SERHL2, UBE2D2, TTC6, BPNT2, MRPL11, UGT2B15, ECE1, LAS1L, OSTF1, DTNA, DCUN1D4, ZC3H15, TEP1, AP3B1, LNX1, RAB18, ENOSF1, RMDN3, WASL, APTX, EIF2AK1, RAB11FIP3, SPATS2L, STK25, SLC30A9, DRAM2, CRIPT, KATNAL2, WDTC1, TPCN1, ACLY, SHPRH, ZNF267, TBL1XR1, FAAH, MTHFD1L, SP3, ENOPH1, TCF25, ACVR1B, PTPDC1, TMPRSS4, PDXK, PRKAA1, ITGB1, CFAP298, DDX55, GIN1, RHBDD2, TM2D1, ANAPC16, COMMD2, SLC30A6, DFFA, ZNF331, CHEK1, GAS2, HOXA7, SLC2A8, PAK4, CBX7, GPX4, KYAT3, WSB2, HPRT1, XPA, SOS1, WHAMM, HPGD, COPB1, ZC2HC1A, STRADB, RPS6KB1, BRCA1, CCNL2, COX20, ARL6, PDHX, DR1, LMO4, WDHD1, PICK1, RAD23B, CAMK4, ZBED5, CRBN, ATG14, OSTC, SLC30A7, RCC1L, GUCY2D, TBC1D23, DDX19B, PRPSAP1, TBC1D15, RPL14, XRCC3, YIPF6, GATAD2A, RBM28, NAPG, PDE4A, GDE1, TRPM4, BTBD2, NEK4, DCTN4, ATP2C1, MBLAC2, DHFR, MAPRE1, KGD4, BTG1, S100A10, MYO19, FAM161A, TADA2A, SRRT, MFSD11, CPAP, RTN3, PHYHIPL, STAT6, LIMS1, DENND2D, ALG9, NCKIPSD, TERT, PPP2R5C, SNRPA, KDM1B, CD46, TRAP1, ZNF500, IFT38, PHKA1, SGCE, TMEM177, GNPTG, ZNF93, TMEM205, BAG2, FBXW5, ACAT2, GAR1, AREL1, SAPCD2, ZBTB10, KHSRP, RPLP1, CCDC90B, ELF4, MICU1, ZP3, DUT, TAF9, RBFA, EMC6, ANAPC10, RSPH3, MAP1S, SAFB2, HMGN1, ING1, PEX7, MCPH1, TMUB2, OSBPL9, BAZ2A, SPCS2, CDK5RAP3, MAPK14, EEF1B2, DEPDC1, CDCA4, KDELR1, TRIM41, STK24, BIRC2, THAP1, NUDCD1, IFTAP, KDELR2, ANXA7, CLTA, ANKS3, TMEM242, USP1, MRPL18, RRM2, RPS16, SVIP, GPR135, PSAT1, TMED3, NPEPPS, GRIN1, MYORG, ZNF337, PTDSS2, RCCD1, TXN, PACRGL, ACTN1, FZR1, PHYKPL, HDHD2, ABCB7, CKMT1A, UBAP2, NUDT15, KEAP1, LRRC37A2, SLC50A1, RPL3, ADK, PUS7, ADAM10, PHKB, MRPS5, EIF1AY, CXCL16, NMNAT2, SLC9A8, FHIT, CCNB1IP1, DEAF1, DNAAF4, ZNF609, SLC38A6, MIS18A, LTAP1, TNNT1, FAM216A, UBA2, ATXN3, SPAG9, AMHR2, MRPL17, PRDX2, LSM12, ATRX, MAST2, AURKB, DNAJC13, RPL15, RSL24D1, IRF5, ZNF227, HSD17B12, LITAF, FIGNL1, NQO2, ZDHHC24, ELP5, EXOSC3, ATAD1, NDE1, GRIN3A, MEPCE, CDKN2AIP, PTGR1, SMDT1, SRRD, ALG5, PRCP, PIGU, UHRF2, PNO1, KRIT1, LRRC8A, FAM13A, POC1B, SMC2, METTL23, CALU, UBAC1, GPATCH8, RPS8, EXOC4, PROCR, SDHD, FBXO31, REPS1, CPSF2, ABITRAM, FIRRM, ZNF428, INTS6, PRMT6, HIP1R, HCCS, DPY19L1, ARFGEF1, ELOVL1, EPDR1, RNF13, CFAP69, USP34, FLOT2, TMEM259, ASB8, RAD18, ASNS, ARMC7, CGRRF1, GDI2, ATP5PB, AKAP17A, POLR3K, RNF149, NSL1, RPL18, SPATS2, ABHD17C, PPP3R1, SRRM1, PIGT, RAB11FIP4, ACADS, ITPA, EOLA1, SAP30, IRAK1BP1, PSIP1, LTN1, C2CD3, UBALD1, PRR5, EMC7, ZWILCH, RRP1B, OTULINL, AKIP1, RPRD1B, ECHDC1, ZNF524, COX5B, BUD31, BEX1, ZNF704, CALCB, TRPM7, TMEM209, HIGD1A, TFE3, MRPL14, CLN8, MRPS27, KATNA1, AMER3, TTC27, NME5, HMGB2, ADIRF, TOX3, ZNF865, BCL10, NT5C3A, GPCPD1, SESTD1, TRIM14, TMPO, MLPH, ZNF688, PMM2, FTO, AIDA, IFT52, TRIM35, TCTN1, GCFC2, GRHPR, MPP3, ATM, CCDC18, INTU, HNRNPH1, ABCD3, PYGL, CTBP1, CPSF4, SYTL2, TMBIM6, SF3B5, NMB, PTAR1, SUCLA2, C1orf50, NCAPH, FAR2, USP46, NOP53, AFG2A, EIF4B, MVP, UBE2S, IKBIP, UCK2, STX4, PDIA6, MASTL, LTBR, ELF2, KIAA1958, ENPP5, HOPX, EPM2AIP1, PALS1, RNF187, POLD1, HINT1, MZT1, BCAP31, RAP1B, COA4, DHPS, ZNG1B, SUMO2, RPL37, ABT1, GTF2B, PMS1, C5, MYDGF, CDC42EP2, DCAF16, CDK2AP1, TSEN34, MAP1LC3B, SGMS2, SCD, SELENOP, TIMM10, MYO6, SIRT2, ITGB3BP, NIBAN1, SRPRB, ENDOG, CMTM8, RASAL2, ACBD6, RTKN2, IGF2BP3, SNX9, MXI1, NKAP, PLAAT3, TRIM65, TMEM127, NDC1, NUDT21, MBD2, DSN1, CHCHD10, SECISBP2, DCLRE1C, ATP6V1D, CLDN12, MED4, ZNF678, HILPDA, AASDH, UBE2K, ARL5A, ATXN10, CBX6, MOCOS, SNAPC5, RPS12, KIF18A, OSTM1, IMMP1L, BCAS2, FAHD1, CENPP, SERINC3, ZBTB45, CUL4A, RPS27, WDR17, YME1L1, TRIM5, ABCA2, COX5A, MRPL51, USP3, PAGR1, NFKBIL1, CAMK2D, ACOT2, RECQL4, SNTA1, SAMHD1, PSPC1, MYLIP, F2RL1, RBM33, SUOX, TMEM59, HDGFL2, ZSCAN25, ANXA5, ACO1, PLPP1, SKIL, NFYB, BZW2, ZBTB2, COG6, MYL6B, MRPS23, ZNF444, ALDH1A1, CCDC93, ATP9A, UBE2J1, PSMB3, GATA6, TMEM135, FBXO36, IMMT, SLC35D1, NDEL1, ERMP1, ARL4A, SAV1, UBFD1, RNF144B, SMIM15, SWI5, ANKRD39, HERPUD2, ZNF277, TMEM33, NAA40, NUSAP1, EIF3J, CISD1, RMND5B, FBL, GEMIN2, GPR37, LYSMD3, VPS37A, EPS8, PCNA, CSRP2, CENPN, RAMP1, PFKM, LARP7, RPS23, TMEM87B, DDIT3, IGF2BP2, TMEM87A, PTMS, WIPF2, DPH6, LAMTOR4, TAF5, WWC1, ALDH16A1, SUB1, RMND1, SCUBE2, PAFAH1B1, LRIF1, PERP, ALDOC, ZNF146, TGOLN2, CILP2, LIN7C, SMAP2, ARF6, ROCK2, RABL3, SLC12A2, PDSS1, DIS3L, HMGCR, RABGGTB, PKMYT1, PKN2, EMC3, HECTD4, BUB1, TUBA1A, DDT, CD44, ELOVL5, LAMTOR2, PPIL3, DDX41, RPS4X, TRIM3, SREBF1, DHRS7B, PLEKHA4, PITPNM1, NUAK2, SAAL1, RTL8C, ALDH1L2, JUN, FUZ, VPS54, TAF9B, XPO5, MANBAL, MESP1, GRAMD2B, NDUFA7, TMEM161A, RPL11, TAF1D, UBE2F, AGK, DAZAP2, LMBR1, TSLIG3B, ELMOD2, NUP37, ODR4, VPS29, SNW1, VAV2, AIFM1, RBM26, MIER1, RGS3, RNF10, NET1, KHDC1, RPS14, NUDT6, PET117, ERGIC1, PHKA2, PCOLCE2, FN3KRP, ARIH1, B2M, NOP58, CDK9, CNOT2, PIK3C3, RNF20, ZFP91, NCAPD3, SDSL, ARID5B, FITM2, WBP4, SLC19A2, CTSZ, ARHGEF37, SGO1, SRRM4, NDUFB7, DSG2, DPH7, CDKN2A, FTSJ3, FER, PPP2CB, RAPGEF1, HERPUD1, STT3A, TLE3, SLC25A27, NIPSNAP3A, TRAPPC6B, CPPED1, WDR43, TMEM50A, DCTD, GABARAPL2, TMEM201, ABHD11, MAGOHB, TRNAU1AP, ENTPD2, PAAF1, SRSF2, ESRRA, TOMM20, UXS1, TTC39A, RPL13, PPTC7, REST, DRAP1, TMEM170A, SLC25A5, DPCD, OGFOD1, SLC25A40, MED8, UPF3B, SLC1A5, NDUFS6, XRCC1, NARF, RIMKLA, CHCHD3, PSMG1, TTC19, CCNI, UXT, PDLIM7, RIGI, ATF5, DNAJC22, MTUS1, CHRAC1, NEIL3, TLCD1, AUH, DNA2, FAM229B, STX12, E2F2, IFT56, CCNH, DCAF7, AGTPBP1, DPY19L3, NARS2, ORMDL3, METAP2, NUDT9, DHRS7, TOMM22, GPX8, TOPORS, GTSE1, RPP38, LMF2, YEATS4, ANXA11, IAH1, TPP2, TRMO, SCFD1, TYK2, CARHSP1, QPCTL, COP1, CABLES2, C4orf46, ECT2, ASPHD1, TOB2, SLC16A1, HMGN5, CENPQ, LMNB1, RNF135, CFAP36, KPNA3, TIFA, TXNDC9, DNAJC1, HAGHL, ATIC, GNPNAT1, UBE2R2, UQCRFS1, ZNF592, PANK3, SLC25A43, RALY, ARFIP1, LRRCC1, AVEN, SPG11, ME1, UNC13B, SLC25A3, RBM4B, ASCC2, CDKN3, RPTOR, LASP1, STAT1, GNG5, LDLR, IMP3, LARP1, TASOR, MPV17L2, ACTR1A, CDK12, PACSIN2, MPC2, TYSND1, PNP, ZDHHC6, PFKFB4, MED18, SERPINB1, DLGAP5, ZNF680, MPG, CFAP91, MNT, NPTXR, DUSP3, ARMC10, PTS, CLASP2, POT1, MRPL57, NUDT3, VPS37B, MTRF1L, NAPEPLD, PLS1, PEX11B, RABL2A, SIVA1, SLAIN1, CAND1, MARS2, MAN2B2, RNF126, UCK1, SERBP1, EME1, NUCKS1, ZNF503, EIF4H, AMD1, STK4, GTPBP8, PARP14, ZNF367, ZNF394, SCAMP1, POLR2I, COPS6, ZNG1E, CLIC3, MAP7, EVA1B, FXN, TRIOBP, CDC42SE2, LMAN2, ABHD17A, GTF3C6, TRMT11, SLC20A1, SLC39A8, FKBP3, ETFRF1, MAGT1, ATP5ME, SLC38A7, SRPRA, LSM14A, CNPY2, PTPN12, RPLP0, POLG, XPO7, RACK1, THUMPD2, NDUFS1, MAN1A2, UCHL5, RPA3, ZNF33A, MRPS10, RPS6KB2, MIF4GD, SNRNP35, SLC26A2, RRAGD, MED16, FBXO9, ME3, CYB561, AGAP3, CCAR1, YTHDF1, FAM3A, MKI67, THAP11, TBC1D30, MPHOSPH6, RIPK2, PLA2G3, DHX15, RNF185, C5orf22

Column: NIHMS2052781-supplement-5.xlsx-22Rv1_10kb_1169_QII_genes-22Rv1_10kb_QII_genes
Genes (1161): FBXO42, CMC1, SLIRP, SETMAR, WDR3, UBXN2A, TOPBP1, RPL32, SH3KBP1, SPCS1, NDUFB1, TATDN3, TMEM234, USP54, HDAC8, TNFRSF21, NACC1, IKZF4, KANSL2, GTPBP10, PHKG2, RSU1, RESF1, ASNSD1, GPR137B, GAMT, FBXL5, SRSF5, PCID2, RRP8, TASOR2, MTCH2, PRKDC, ATXN7L3B, RHOD, TAMM41, ZNF326, MAD2L1, TIMM8A, DNAAF2, RAB2A, PRPF6, POM121C, VAT1, PRPS1, CYFIP1, LYN, LYPLA1, LSM7, ZNF766, ID4, IK, DGKQ, AP1S1, RUMY2, ARPP19, RNF7, NSFL1C, MATR3, FAM47E-STBD1, COIL, GDPD1, CSK, CFAP20, IMPA1, MPPE1, H3-3A, DCTN5, PPA1, TOP1MT, EXOC7, NUMB, MRPL27, SNAP23, JTB, H2AZ2, MKLN1, CTU1, FAM222A, RNF215, TMEM39A, DDX24, RHBDF2, TPM4, DNASE1, ELOB, RBM48, PPP5C, FEM1B, TRA2A, PGLS, KDM4A, MARCHF7, PARS2, PXN, ZNF644, ZNF519, TRPM2, MRPL37, AVPI1, DOLPP1, TBCA, FGD4, MRPL22, ZNF773, DGKA, PIAS3, YAF2, ASH1L, RB1, WNK1, CNOT9, GLUD1, BCDIN3D, PLEKHF2, BRI3, SLC25A38, DROSHA, CMBL, ARL2BP, CMTM6, ERH, UNC45A, WDR33, AP1M1, DYNLL2, PPIH, MTMR12, ANTXR2, DOCK7, RORB, RBAK, DLG1, NAIF1, KPNA4, ZNG1F, ECSIT, SHOC2, TGIF1, CIAO2A, SHCBP1, PRR12, LSM6, NBPF9, RFT1, COL9A3, GSAP, POFUT1, TTC5, PDIA3, CSNK1E, MALT1, NAA16, RNF216, PHIP, ACTR2, APOO, ABL1, SLC71A2, ABCB9, GTF3C4, PRDM15, EIF4A3, SRP68, SACK1F, CBLN2, DUSP9, ZNF276, GPBP1L1, C2orf72, CARF, OSBP2, HSPA8, POMP, ARHGEF2, PTPN1, MARVELD3, ATP6V0A1, IQGAP3, GTF3C3, ATP5MJ, SPPL3, TBC1D25, ZNF3, THEM4, CROT, TMEM138, FANCL, G3BP2, PEX14, SHROOM3, GRPEL1, ZC3H13, SLC39A6, SZRD1, ROGDI, MORF4L2, RFX5, CSPG5, ATP23, ATXN2, CDPF1, USP33, PREP, KPNB1, ATXN7, NDUFA9, NUF2, EPHB3, RAD51C, UPF3A, PRKAB2, INTS9, RIT1, MRPS21, NDUFA13, SHISA5, TOMM70, DEGS1, TSTD1, ATP1B3, PPP1R12B, B3GALNT1, SEC31B, DDB2, AP4M1, MTHFSD, PTPN2, RCN2, TGS1, DENR, BBS4, SEPTIN7, KANSL3, RELCH, TMED4, ACP6, DIP2B, FRG1, PPP1R10, VPS26B, AEN, PSMA3, POLR3E, AP5M1, DDX19A, ISCA2, THUMPD1, TMEFF2, PSMG2, MRPL47, UBE2G1, SCRIB, IP6K2, HAPSTR1, SSU72, ZNF24, MIA3, ATP6V1G1, WDR77, MRPL2, RUSC1, WWTR1, ATP8B1, BOP1, TULP3, ZNF596, TMEM150A, YLPM1, STMP1, YWHAZ, QRSL1, MRTO4, DCAF5, IREB2, SMYD3, ARV1, NUDT4, RRS1, DNAJC7, EPHB4, PSEN2, TUB, NT5C3B, KPNA1, DNAJC19, FBXL18, CDK4, SLC22A5, TRMT10B, KRTCAP3, ASXL2, RECQL, SAMD4B, MEF2D, ATP5F1E, ASAP1, TBC1D20, USP19, GNG4, POM121, BRK1, TRIM59, CLIP4, SV2A, THUMPD3, TMEM14A, DHX30, HACD2, VASH2, BCL2L1, USF3, COMMD5, MAP3K7, RPS19, ORC2, ZNF260, POLB, CAPN7, S100A13, VAMP2, NLK, RANBP6, ACTR10, FUNDC1, ERCC2, RBMX, SYNCRIP, MDM4, CHD1, CAPRIN1, ENGASE, ZNF91, KIFAP3, APRT, UBXN7, MTFMT, QSOX1, SUPT20H, ZYG11B, MRPS14, CSE1L, BFAR, DBR1, NSUN6, C2orf69, RRP15, TMEM267, CDKN1B, COX15, MTAP, MPV17L, CAMK2N2, U2AF1, EIF4E, TMEM11, PTPMT1, KIF1C, FLCN, HSPD1, COG8, DNAJA3, PTPN9, BRIX1, CMTM7, CASK, PSMD5, EXOC5, SKA3, CLK4, RFC4, TBCE, TP53INP1, TMA16, PDCD7, SLC67A2, FASTKD5, OXSM, FGFBP3, PATZ1, HSPA9, ALKBH5, EXOG, STX10, KLHL7, ANAPC13, HMGB1, FAM204A, UBE4B, CPSF7, COX18, INO80, TOP2A, CS, ITSN2, PROSER1, LEPROT, CCNO, UMPS, MEGF9, FNDC3B, CHKA, RSRC1, RBM23, AKT2, RRP12, TRIT1, GPN2, NUCLEOLIN, RAB5A, PPP1R14B, PARG, PPM1D, VPS8, FAM110B, SH3BP5L, ARF4, SLC66A2, KRI1, CERT1, WASHC2C, ATP5F1C, AGO1, HMG20A, COX16, ATP13A1, NBPF10, NR3C1, CHTF18, HNRNPD, SENP1, KLHL24, SRP14, DDX28, MYH9, NEK7, MUTYH, GAPVD1, YIPF1, ATPAF1, SPC25, C1orf198, ZNF257, CCSAP, ZNF85, AKAP8, TAF7, EXOSC4, PSMD3, CRTAP, UROS, GPALPP1, NBPF12, PEBP1, IFT88, UGT2B10, RNF130, NDUFAF8, OLA1, SH3GL1, KCTD18, DDX56, RFNG, EIF4G2, RUMY4, SMIM14, FAM174A, ZNF627, CCNE2, RUNDC1, HIRA, EIF4E2, ZNF777, HSP90AA1, ONECUT2, ZNF652, EFHD2, PTPN14, RIOX2, PCMTD1, SESN1, CASP6, COX11, SRSF3, KIF20A, EHD4, LRP6, TRMU, POLR3B, MAGEF1, CDC123, GHITM, RPSA, PELO, TRIM33, MIGA2, SYAP1, FAIM, TIMM23, ATG12, TSPYL1, ZNF559, IER5, SEC14L1, SCYL3, SH3BP4, ISG20L2, METTL2B, DRC8, SEPHS1, EPS15L1, RNF123, PCNP, VGLL4, MFAP1, ST7L, MYL12B, UFM1, MED13L, DYRK4, ERRFI1, MTPAP, SLC27A5, TOR1AIP2, SMOC1, XPO4, UBR4, CHMP7, ZSCAN16, DNAJC2, TATDN2, ELAC2, GALNT10, RRN3, DHX33, RAB12, DENND4B, ANKS1A, GNB1L, BLOC1S3, GALNT1, ZC3HC1, INTS11, MDH1, CAMKK2, ACAT1, ISY1, LSM1, DNAJA1, TRAPPC8, MAPKAPK3, MYBBP1A, DYRK1B, HNRNPC, PPIE, DYNC1LI2, SEC22A, DEXI, DDX17, BICD1, NSRP1, GGA3, SLC35E1, C12orf76, RPL23, CREBBP, REPIN1, UBE2O, NPM1, SLC71A1, CLMN, C1orf116, STIM2, TYW1, DCP1A, MRPS18C, VARS2, FECH, P4HTM, RC3H1, NAA20, SLC25A10, PKIG, DDB1, CDC42BPG, ATP5MC1, CAD, SACK1D, ZNF251, STX16, MAP4K5, POU6F1, BBC3, NCS1, PWP2, FRS2, FOXA1, USP39, CKAP4, ZNF233, GALNT3, EMG1, ABCD4, GIGYF1, RRM2, DDX42, ERBIN, THNSL1, GPI, TIGAR, TMEM203, CDH3, ILF3, TTL, PHLDA3, DNM1L, URB2, DIS3, TBC1D5, PDE8A, FLVCR1, NRDC, TNFRSF1A, TTI1, PIGN, TFAP4, NSMF, LRP3, VPS26A, ABRAXAS2, PARP9, SON, HADHB, ZNF18, WDR44, BMPR2, PPP2R5A, CEP350, ST3GAL4, WAPL, MTX1, ATP2A2, NPLOC4, NUP210, DNAJA2, CCDC12, EXT1, SOCS6, PRRG1, POLR1A, SLC39A3, SLC25A26, ZNF217, SPINT1, AFG1L, MFSD8, FAM222B, SF3A3, NDC80, MOAP1, H1-10, RIOK2, NOPCHAP1, DOK6, SRSF4, PSKH1, UBE2E3, PDSS2, NDUFA12, YWHAE, ATXN2L, C11orf58, PSMC6, ISG20, RNFT2, MRPL45, MMADHC, SURF6, SLC30A5, NDUFA5, HDLBP, DPM3, PRMT2, SCP2, BCR, NAP1L1, MRTFB, FOXN2, EP300, F11R, C8orf33, SLC29A4, EDRF1, ZNF430, SACK1H, PABIR1, XIAP, EIF1AX, KIAA0930, NOXO1, MMP16, SHROOM1, MYO10, USP38, HNRNPU, NFKBIA, PTPA, LIAT1, RPN2, CDC25A, PPP4R3A, RSRC2, SETD6, MME, MYO5A, RBBP4, ESF1, UBE2W, CCT3, CUL1, ZC3H7B, GAB2, CKAP5, TFAM, MGAT1, YTHDF2, KIAA1328, NUP54, SMCHD1, PIP4K2A, GPC2, CCZ1, SYT4, LRRC14, TXN2, NSUN2, TRMT10C, SLC25A39, PPP3CA, GSS, HDAC2, SMG9, HNRNPA3, ATP6V1B2, ZNF717, EDC3, PML, SKIC2, PLSCR1, TNRC6B, WDR75, ZNF782, SF3B3, CCDC174, LRCH3, TRA2B, TIMM21, MRPL9, CLCN7, ROCK1, NPIPB4, SENP6, NT5C2, TMEM64, PTGFRN, MCM4, CDC42SE1, SRPK1, SHB, KHDRBS1, SYNRG, PAIP2, UBE2B, ESYT2, SEMA3G, UBB, ELP6, CNTROB, IRAK1, PRRC2C, RHOF, SEC31A, PHF20L1, SEMA6A, PILRB, AKAP10, RILPL2, TMTC2, PDCD4, SART1, SSX2, GLCCI1, CKAP2L, KDM4B, POC5, CDIP1, PON2, TBK1, UBP1, PIAS2, MRFAP1L1, WBP11, SNRPC, RAB10, RNF115, CLCN2, NIP7, GPC6, ANKRD27, TADA2B, LCMT2, ATP5F1A, FADD, SZT2, ZNF800, TPX2, SLC52A3, ERI2, TRIM24, CUL5, CNEP1R1, MTRFR, FAHD2A, TRIM47, DAPK3, CNOT6, ICMT, KDM5C, RNF41, CCNT1, WWP1, GID4, EXT2, SMG5, GPATCH1, ITGAE, PTGES3, SLC27A4, GNAQ, CCNF, RABIF, DCAF13, ADSS2, SLC23A2, ZNF639, ZNF226, PRAG1, CIAPIN1, HPS5, RASSF3, NAGK, PRMT2IP, DLGAP4, PPP6R2, VDAC1, GUCY1A2, CPT1C, CACYBP, SNRNP40, MRPS31, PPP2R2A, FAM219A, ANKRD18A, NEURL1B, SHARPIN, SNAP29, JAGN1, PTP4A3, USP13, NENF, HNRNPAB, ARHGEF26, MARCHF5, SUPT16H, MMS22L, YOD1, LACTB2, IL17RB, ADNP, CEP85L, AP3M2, NINL, ERP29, ALPK3, HLTF, RNMT, PANX1, HSPH1, NOL11, LMNA, MCCC1, LRRC61, GLT8D1, ZNF726, RNF44, CNIH4, ZNF174, PPP2R1A, TIMM29, PIGK, ZKSCAN5, CNOT7, TMCC1, HNRNPDL, YAE1, HNRNPA2B1, UQCRH, SBNO1, MEX3A, RPL24, RCC1, ARPC5, FARS2, ATP6V1E1, ZNF138, GYG1, ENSA, SRPK2, TBCB, UQCC1, RBBP5, SRM, TRIP4, SP2, ZFP41, ZXDC, MFN1, SPAST, HNRNPH3, BPNT1, CDK19, POLR1C, YWHAQ, CIZ1, GOT2, FERRY3, CSNK1G3, SCAF4, BCL7B, VPS53, NEDD8, NAXE, CD9, SELENOT, ZNF107, SYF2, TARDBP, ZMYND11, ADIPOR1, PPP1R12A, OXLD1, IRGQ, PALM, HNRNPA0, ZMIZ2, ZKSCAN1, ACO2, EPHA3, CHD1L, CSNK1D, NAA50, RUMY1, NAE1, DEDD, SMARCC1, TXNL4A, NKX2-5, FKBP4, TMEM167B, TRNT1, HNRNPK, TIMM22, RALGDS, PDHA1, GSDMB, POLR1G, USP37, PHAX, PDCD2, TRIM66, BDH1, SPRYD7, RNF11, MYL12A, CERS2, XXYLT1, XTBD1, PTPRN2, ZMYM5, FBXO8, RUVBL1, ILF2, OSGIN2, DTWD1, RTN4RL1, NFX1, TMEM167A, ARFGEF3, KLF4, SEC61G, ZRANB2, TUBGCP6, UNC119B, PPIL2, PMPCA, CUTC, DDX20, TYMS, DDOST, SMURF1, NOMO3, TFDP2, TMEM254, PARP1, PPIF, RNF138, ATF6, CCDC85C, TPR, LUZP1, ZBTB35, DHX34, WASHC5, RHBDF1, UBQLN4, CDC27, TCFL5, CDV3, RBM3, CTBP2, PTDSS1, GON4L, ORC6, NMNAT1, CTXN1, ZNF787, RSL1D1, COQ10B, SNX27, MIX23, SLC39A10, SNAP47, PCGF3, TET3, ZNF443, MAP2K4, TRMT13, SUGP2, SFPQ, PAK2, BCAR1, EXOC3, RBM8A, POLR1B, SMARCA4, LRRFIP2, EXOC8, NAMPT, ARHGEF3, IDH3G, PPP1R7, OCRL, APBA3, APH1A, COPS2, TRMT44, SMAP1, NR2C2AP, CYB5R1, PTCD3, DNAJB4, IDE, KIF9, TXNRD2, RNF146, PEX2, NCDN, ANKMY2, DNAJC30, FARSB, SEMA4A, TMEM186, CBLL1, SLC33A1, NDUFV3, KARS1, RPAIN, PIP4K2B, RAB11FIP1, PHC3, TNKS, PLXNB1, PDE12, AFG3L2, LARS2, NSMCE2, TMEM131, ZNF324, ZFR, DYNLT2B, CD2BP2, TMEM80, CDADC1, NELFCD, LXN, NTPCR, PCGF1, DMTN, SPATC1L, SEC22C, SMAD4, THRB, ZNF142, OSBPL2, ARIH2, TTC21B, MICU2, ANKRD11, FASTKD4, YTHDC1, AKIRIN1, NEK9, PACS2, ME2, RPS6KC1, MAP3K5, ASH2L, CLPX, KIF1B, ARHGEF11, NBPF11, REXO4, EEF1A2, VPS18, POGK, CCNJ, MAN2A2, CSKMT, SLC4A1AP, SLC9D1, GRHL2, C6orf62, PCMTD2, EDA2R, SGTB, SDHAF4, ACOT7, GYS1, PAPOLA, MRPS25, CCZ1B, TNRC6A, ZNF551, TRIP12, GART, FKBP1A, DENND1A, GMPS, MARVELD2, NARS1, NFIX
